Paper: PMC9896138
Gene lists read by software from the paper's tables and supplementary files (Rummagene). Names were converted to human gene symbols, whatever the organism studied; row order is not kept.

Column: sjac225.nxml--Cytokine
Caption: higher in sera of Cohort A than in sera of Cohorts B and C (**Tables 7**)  Cytokine Comparison Between CohortsIL-5IL-13IL-2IL-6IL-9IL-10IFNγTNFαIL-17AIL-17FIL-4IL-22
Genes (10): IL10 IL13 IL17A IL17F IL2 IL22 IL4 IL5 IL6 IL9
